Source: Rummagene, which extracts columns of genes from supplementary tables. Genes are given as human symbols even where the study used another organism, and not in the table's order.

Genes (53): ADIPOQ, ADRB3, ATF2, B2M, BMP8B, BMPR1A, CD36, CEBPA, CIDEA, CKMT2, COL6A3, CPT1B, CREB1, DIO2, ELOVL6, FABP4, FASN, FGF21, FOXC2, GATM, HPRT1, IGF1R, IL10, IL1B, IL6, INSR, LEP, LPL, MLXIPL, NPR1, NPR3, NR1H3, NRF1, NRIP1, P2RX5, PNPLA2, PPARA, PPARG, PPARGC1A, PPIA, PRDM16, PRKAA2, RPLP0, SLC27A1, SLC2A4, SLC36A2, SLIT2, SPARC, SREBF1, TFAM, UCP1, UCP3, ZNF516
Column: 41467_2021_22272_MOESM4_ESM.xlsx-Supplementary_Tables_2_3_4_5-Unnamed_1

Paper: PMC7998027
